Paper: PMC6095975
Source: Rummagene, which extracts columns of genes from supplementary tables. Genes are given as human symbols even where the study used another organism, and not in the table's order.

Column: fgene-09-00316.nxml--Homo_sapiens
Caption: Table **2**  Immune-related genes with signs of selectionNF-κBmultipleDICER1TMEM173TBC1D23(SUMO)UBR3FHOD1USP36OCRLLAMP1AMBRA1DPH1ATG14ATMAKIRIN1/2GSTO1/2USP9X/YSMARCC1/2SH3RF1/3TBK1UBA2
Genes (14): AMBRA1, ATG14, ATM, DICER1, DPH1, FHOD1, LAMP1, OCRL, STING1, TBC1D23, TBK1, UBA2, UBR3, USP36
